Paper: PMC8844061
Source: Rummagene, which extracts columns of genes from supplementary tables. Genes are given as human symbols even where the study used another organism, and not in the table's order.

Column: v1.xml-Table_1-Gasdermin
Genes (5): GSDMB GSDMD GSDME GSDMC GSDMA
